Source: Rummagene, which extracts columns of genes from supplementary tables. Genes are given as human symbols even where the study used another organism, and not in the table's order.

Genes (22): APPBP2, CALR, COPS2, FOXH1, FRS2, HDAC1, HDAC2, HDAC3, HDAC6, HDAC7, HDAC8, HDAC9, HNRNPA1, KAT7, NCOR1, NCOR2, NR0B1, NRIP1, RACK1, SRY, TLE5, ZNF318
Column: oncotarget-08-12800-s002.xls-Sheet1-Table_1_List_of_the_AR_corepressor_esiRNAs_and_their_cDNA_target_sequences
Caption: were discarded after 12 passages. The 23 AR corepressor esiRNAs were obtained from Sigma-Aldrich (**Supplementary Table 1**)

Paper: PMC5355056
